Source: Rummagene, which extracts columns of genes from supplementary tables. Genes are given as human symbols even where the study used another organism, and not in the table's order.

Genes (32): PRPF40A, PTBP1, ACTB, NFKB2, FYN, SNRPE, PCNA, TAP2, IKBKG, RB1, ERG28, TAP1, TRAF2, ARPC4, PSMA3, CREBBP, STAT1, SNRPD2, MCM2, SNRPG, SYK, LSM2, MCM7, MCM3, LYN, SNRPF, TAF1, MCM6, CSNK2B, PSMB5, CEBPB, COPS6
Column: mmr-16-06-8657.nxml--Gene
Caption: and the top 10 hub genes of the seven PPI networks are listed in **Table III**  Top 10 hub genes of the seven groupsTRAF2SYKRB1CEBPBCSNK2BPCNASTAT1MCM3COPS6MCM2MCM7IKBKGPTBP1SNRPGNFKB2TAP2ACTBLYNARPC4FYNPSMB5MCM6TAP1PSMA3SNRPESNRPFSNRPD2TAF1LSM2CREBBPC14orf1PRPF40A

Paper: PMC5779935
